Gene lists read by software from the paper's tables and supplementary files (Rummagene). Names were converted to human gene symbols, whatever the organism studied; row order is not kept.

Genes (38): AKT1, CASP3, CDC42, CXCR4, EGFR, ENG, FPR1, GRB2, GREM1, GSK3B, HGF, HRAS, HSP90AA1, HSPA5, ICAM1, IKBKG, IL1B, IL2RA, IRF9, JAK1, KDR, LCK, MAPK1, MAPK3, NRAS, NRP1, PAK2, PIK3CA, PLCG1, PRKCA, PRKCQ, RAC1, RHOA, RIGI, SHC1, TLR4, TYK2, VEGFA
Column: 41598_2025_32205_MOESM1_ESM.docx-1-ID

Genes (14): ADAM8, CD19, CDH1, CRABP2, CXCL14, EHF, LTF, LYPD3, MMP12, MMP13, MYO6, SFRP4, SPINK5, TOP2A
Column: 41598_2025_32205_MOESM1_ESM.docx-1-ID_1

Paper: PMC12820183
